Paper: PMC4558154
Source: Rummagene, which extracts columns of genes from supplementary tables. Genes are given as human symbols even where the study used another organism, and not in the table's order.

Column: oncotarget-06-15321-s001.xls-Sheet1-Unnamed_2
Caption: regulated in the MetR cells as compared to parenteral LNCaP cells is shown in **Supplemental Table 1**
Genes (476): RNF148, PM20D2, UPP1, L3MBTL4, PPARGC1A, EDIL3, GULP1, RNF26, SH3PXD2A, GP2, CBLN2, HRK, NMU, ORM1, SLC47A1, ERICH1, GFI1, CHRM3, CLIP4, BCL2A1, SPRY4, KL, RERG, PCDHB15, COLEC12, ADGRL2, MXRA7, HECW2, H2BC11, CLDN11, GALC, CELF2, PTTG1, MBNL2, TMED4, EAF2, SLC35G2, CXCL8, ASPH, NRXN3, PTHLH, GPRC5A, PASK, GTSE1, FAABTP, SLC16A7, SP100, GNAO1, KIRREL1, FST, TAFA2, PAGE1, PKIB, SLC1A3, BUB1, ANXA1, OPRK1, DLC1, HS6ST2, TIMP1, ATP4B, NIBAN1, NDP, CPA3, GNG11, PJVK, CXCL3, THRB, DNAH8, SFSWAP, RFX6, HSPA1A, LRRN1, COCH, SCRN1, DNAH9, STOX1, SPOCK1, UBASH3B, PELI2, ULK4, TSPAN12, RBMS1, RLN2, SI, LCP1, GSDME, LGALS1, LAMC2, ECHDC1, HAO1, CXCL1, HLA-DPA1, SLITRK3, TTN, CENPF, PLEKHA2, PKIA, FIBIN, POGLUT3, ANTXR1, ALB, CPQ, CTHRC1, PHLDA1, SHISA2, LOX, FHL2, SLITRK6, NEBL, FRMD6, SOCS3, MMP16, SLC15A2, PLEKHH2, ADAM19, CLIC4, DUSP4, MAN1A1, AKR1C1, RBPMS2, LY6K, G0S2, BEND4, FGF13, GRB10, TPTE, CFAP300, CADM1, HERC3, TTC28, SCGB2A1, FAM184A, COXFA4L3, ANKRD10, CXCL13, DEPDC1, MYOF, MET, LMO3, SLC24A3, UGT1A4, PDE10A, TCEA3, PTGES, SP8, TICAM2, CCDC88C, WDR41, RPL39L, PEG10, SF1, MAP1B, AURKA, IGFBPL1, ANGPTL3, EMP1, DKK1, APOBEC3F, CAMK2B, MB21D2, CREB3L1, PTGFR, HPGD, INHBE, FHL1, LAMP3, PTGS2, CXCL2, FYN, PLK1, DAPL1, CENPV, CAV2, ACKR3, H2AC11, B3GNT5, SERPINA1, XK, CREB5, SPX, EHD2, TTC6, TACSTD2, ACADL, LUZP2, MDFIC, ERFE, MT1E, TGM2, SYNE3, ODAM, CERK, PALMD, PLA1A, PLIN2, ABCC3, CDCA2, BDH1, CENPA, PGC, STXBP5L, SGO2, SGCE, PDGFC, FAM13C, ETV5, PRTFDC1, GJC1, HS3ST1, IFIH1, GNMT, BCL2L14, CADM2, RNF128, DMKN, SCRG1, AMIGO2, RIMS4, VIM, HSD17B6, BASP1, SLC16A3, NECTIN3, UGT2B28, BDNF, SFN, GNAI1, SPAG17, FRMD3, CALB2, LCN2, NAP1L5, AMFR, ADRA2A, SLC26A3, TM4SF18, LIX1L, DOCK8, OGA, IFI30, ARHGEF2, RDH16, CAVIN1, IER3, COL4A4, TMEM106B, NRXN1, DEPDC1B, PSMD5, NR2F1, CT83, NT5E, ZNF629, ZNF655, SLC1A4, FYB2, GGT1, ETV7, FBLN7, FOS, STC1, SEMG2, PLOD2, NSG1, HTATIP2, KRT80, CDC20, AKR1B1, CD44, DLGAP5, ANXA2, SYNPO2, PLAU, SYT17, KNL1, IGFBP4, ADAM7, ADAM28, AKR1C2, FOSL1, PI3, HAO2, SLC7A6, ANAPC13, TUBB6, GPR158, PARVA, ARHGAP20, RAPGEF4, RSPO3, TRDN, DCLK1, COL4A1, AZGP1, IFIT1, CRYAB, CD24, DSC1, PNMA2, PCDHB10, FRAS1, PYGL, CD109, SLC40A1, RIOX1, DCDC2, EPHA3, H2AJ, EGR1, SLC38A4, IGSF5, LYZ, MTURN, LAMB3, PIF1, FEV, PEG3, ZNF22, CNN3, ADAMTSL3, SLC2A3, CNGB3, ZNF160, MAB21L3, FMNL3, PLA2G4A, LAMA1, PRSS23, ADRA1A, EPHB6, UGT2B15, IL20RA, LAPTM4B, EREG, SVIL, TOX3, RAB34, NPTX2, BATF3, CFAP251, AKAP5, LMO7, XG, DHRS2, PNLIP, H2BC17, CDKN3, SLFN11, GRPR, SSBP2, SLC7A6OS, ZNF555, ZNF254, CLDN1, AXL, ZNF711, KLK15, EPB41L3, RALGAPA2, FAM133A, SEMA3C, DOCK10, ACE2, SLC44A5, NLGN1, FRY, TFPI2, AGT, FGF2, ARHGEF39, RBMX, AOX1, ST8SIA4, SPTBN1, FAM3B, WWTR1, SERPINA3, AKT3, NANOS1, ANXA3, NHS, TCIM, KIF14, GPAT3, CYP24A1, HSD3B1, FTH1, ALDH1L2, IRS1, ARMCX4, RPRML, CCND2, UBQLNL, TSPY1, CAV1, TGFBI, IGF1, C19orf33, TROAP, C2, H2AC16, CPNE8, UCHL1, SPART, F3, PTGER4, PAQR7, KIF18A, DCBLD2, EFEMP1, IFI35, S100A16, GLYATL1, CCL20, MESP2, NOVA1, KYNU, HMMR, HOXB7, CCNB1, TPBG, PCSK5, BNC1, GLRX, CCDC80, EIF4E3, TNC, GIMAP2, CCDC141, KRT7, FKBP1B, BCAT1, S100A6, ACTL8, RALYL, HPSE2, DPP4, STAC, AHNAK2, EPB41L4B, SLC35F1, MCTP2, PSAT1, APOF, PHLDB2, KIF20A, CDCA3, IGF1R, SH3GL2, UGT2B17, CENPE, DEFB132, BCHE, CARD18, BIRC5, TRIM48, SCHIP1, SACK1A, SACK1D, PSTPIP2, DNAH5, SLC7A11, MICB, CYP11A1, POU4F1, CD55, PSRC1, GGTLC1, CHST11, IL6, GAS2L3, BHLHE41, PRLR, UBD, TMTC1
